Gene lists read by software from the paper's tables and supplementary files (Rummagene). Names were converted to human gene symbols, whatever the organism studied; row order is not kept.

Genes (12): BBC3, CD24, CTSG, CXCR4, IGFBP7, LDHA, LYZ, NFE2, RNASE2, S100A8, SLC2A1, SRGN
Column: 41417_2021_329_MOESM1_ESM.docx-2-gene
Caption: malignancies, cabozantinib was especially effective against AML, according to low IC50 values (Supplementary Fig. **1A–C**)  Supplementary Materials

Paper: PMC9113930
